Paper: PMC11616262
Source: Rummagene, which extracts columns of genes from supplementary tables. Genes are given as human symbols even where the study used another organism, and not in the table's order.

Column: ADHM-13-0-s001.docx-0-Table_S1_List_of_primers_used_in_RT-qPCR_analysis
Genes (27): ABCB1, ACTA2, AFP, ALB, AQP1, CFTR, COL1A1, GGT1, GPBAR1, HES1, HEY1, HNF4A, HPRT1, JAG1, KRT19, KRT7, LGR5, RPS5, SLC10A2, SLC4A2, SLC51A, SLC51B, SOX9, SPP1, SSTR2, TIMP1, YWHAZ
